Paper: PMC4234875
Gene lists read by software from the paper's tables and supplementary files (Rummagene). Names were converted to human gene symbols, whatever the organism studied; row order is not kept.

Column: mmc1.docx-1-HGNC-_Name; mmc1.docx-3-HGNC-Name
Caption: Figure W1. Screening of p53BSs in the gene regulatory region of the LCE1 cluster. (A) Eleven potential p53BSs of 20 nucleotides in the gene regulatory region of the LCE1 gene cluster were predicted to match the consensus p53-binding sequence with over 80% similarity. Bold horizontal arrows indicate the locations and relative sizes of each LCE1 gene. Vertical arrows show the potential p53BS locations. Identical nucleotides to the p53-binding sequence are written in capital letters. (B, C) Reporter assays of wild-type p53 in U373MG (B) and H1299 (C) cells. Cells were co-transfected with a mock (empty) or a wild-type p53 and each reporter plasmid, and luciferase assays were conducted 36 hours after transfection. Results were shown as relative values compared to the activity of the pGL3-promoter empty vector.Figure W2. ChIP analysis using primer pairs of the p53BS2 region as described in the Materials and Methods section. Cross-linked and sheared chromatin was immunoprecipitated with an anti-p53 antibody (Ab-1; Calbiochem). Protein A agarose/Salmon Sperm DNA (Millipore) was used as a negative control. Results are the mean ± SD of three independent experiments and shown as a percentage of the input chromatin. The P value was calculated using Student’s t test.Figure W3. Expression levels of LCE1F in cancer cell lines. Real-time qPCR confirmed the mRNA expression of LCE1F in 82 cancer cell lines (Table W5). β2-Microglobulin (B2M) was used for the normalization of expression levels. Asterisks indicate P value calculated by Student’s t test: *P < .05.Figure W4. Subcellular localization of LCE1F. HEK293T cells were transfected with a vector designed to express HA-tagged LCE1F (pCAGGSnHC-LCE1F). (A) Cell lysates were immunoblotted with an anti-HA antibody. CBB staining was shown as the control of loading protein amount. (B) Subcellular localization of LCE1F in HEK293T cells analyzed by immunocytochemistry. Cells were fixed with 4% paraformaldehyde and stained with an anti-HA antibody (green) and DAPI for staining the nucleus (blue).Figure W5. Validation of an anti-PRMT5 antibody. HEK293T and HCT116 p53+/+ cells were transfected by one control siRNA (si-EGFP) and two si-PRMT5s (#1 and #2). Western blot was performed using a rabbit PRMT5 antibody 60 hours after transfection (left panel). The membrane was stained with Simple Blue staining solution to visualize protein loading amount (right panel).Figure W6. Interaction between LCE1A-F and PRMT5. HEK293T cells were transfected with either a mock (empty) or HA-LCE1A-F (except LCE1D) expression vector and immunoprecipitated with anti-HA agarose (Sigma). Samples were immunoblotted with an anti-PRMT5 antibody (Millipore) or an anti-HA antibody (Roche 3F10).Table W1. Primers and Oligonucleotides DesignedTable W2. Primer Sequences of Real-Time qPCR for 11 LCE MembersTable W3. mRNA Similarity of LCE FamilyTable W4. p53 Induction Status of 11 LCE MembersTable W5. List of 82 Cancer Cell LinesTable W6. Homology of LCE1 P [...]
Genes (10): KPRP, LCE1A, LCE1B, LCE1C, LCE1E, LCE1F, LCE3A, LCE3B, LCE3C, LCE4A

Column: mmc1.docx-2-Similarity_of_mRNA_1
Genes (22): CRCT1, CRNN, KPRP, LCE1A, LCE1B, LCE1C, LCE1D, LCE1E, LCE1F, LCE2A, LCE2B, LCE2C, LCE2D, LCE3A, LCE3B, LCE3C, LCE3D, LCE3E, LCE4A, LCE5A, LCE6A, SMCP

Column: mmc1.docx-6-
Genes (6): LCE1A, LCE1B, LCE1C, LCE1D, LCE1E, LCE1F
